Source: Rummagene, which extracts columns of genes from supplementary tables. Genes are given as human symbols even where the study used another organism, and not in the table's order.

Genes (113): ADA2, AIF1, ALOX5AP, AOAH, ARHGAP15, ARHGAP25, ARHGDIB, BCL2A1, BIN2, BLNK, C1QA, C1QB, C3AR1, CASP1, CCL4, CCR1, CD14, CD163, CD180, CD1C, CD1D, CD33, CD37, CD3D, CD48, CD52, CD53, CD74, CD86, CD93, CLEC10A, CPVL, CSF1R, CSF2RB, CTSS, CX3CR1, CXCL10, CYBB, CYTIP, DPEP2, EVI2A, EVI2B, F13A1, FCER1G, FCGR2A, FCGR2B, FCN1, FGL2, FYB1, GMFG, GPR183, GPR65, GZMA, GZMH, GZMK, HCK, HCLS1, HLA-DMA, HLA-DMB, HLA-DPA1, HLA-DPB1, HLA-DQA1, HLA-DQB1, HLA-DRA, HLA-DRB1, IFI16, IGL, IGSF6, IL10RA, IL1B, IL2RG, IL7R, IRAG2, IRF8, ITGB2, LAIR1, LAPTM5, LCP2, LGALS9, LSP1, LST1, LY86, LY96, MNDA, MS4A4A, MS4A6A, MX2, MYO1F, NCF2, NCF4, NKG7, OLFML2B, PECAM1, PLEK, POU2AF1, PTPRC, PTPRE, RASSF2, S100A9, SASH3, SELL, SLA, SLC15A3, SLC7A7, SP110, TBXAS1, TFEC, THEMIS2, TLR1, TNFRSF1B, TYROBP, VNN2, VSIG4
Column: oncotarget-09-10995-s015.xlsx-SuppTable14-Supplementary_Table_14_ImmuNet_Database_Analysis
Caption: of the other 21 genes shared a function with RNase6 in the complement system (**Supplementary Table 14**)

Genes (79): ABI3, AIF1, ALOX5AP, APBB1IP, ARHGAP9, ARHGDIB, ARL11, ARPC1B, BTK, C19orf38, C1QA, C1QB, C1QC, C1orf162, C3AR1, C5AR1, CD300A, CD300C, CD37, CD53, CD68, CD74, CD86, CMTM7, CSF2RA, CTSC, CTSS, CXCL16, CYBA, CYBB, CYTH4, CYTL1, EVI2A, EVI2B, FCER1G, FCGR1A, FCGR2A, FCGR3B, FERMT3, GIMAP2, GPR65, GPSM3, HAVCR2, HLA-DMB, IL10RA, ITGB2, KCNQ1, LAIR1, LAPTM5, LRRC25, LY86, MFNG, MS4A6A, MSR1, MYO1F, NCF1, NCF4, NFAM1, PARVG, PLBD1, PLEK, RAC2, RGS18, RNASE6, SAMSN1, SASH3, SELPLG, SIGLEC9, SIRPB2, SLA, SPI1, STXBP2, TBXAS1, TIPE2, TREM2, TYROBP, VSIG4, WAS, ZMYND15
Column: oncotarget-09-10995-s006.xlsx-SuppTable5-Unnamed_4
Caption: M0257. In total, TCGA M0214 includes 54 genes and Brain M0257 includes 63 genes (**Supplementary Table 5**)

Genes (22): ABI3, C1QA, C1QC, C3AR1, CD300A, CD86, FCER1G, FERMT3, GPR65, HAVCR2, ITGB2, LAPTM5, LY86, MYO1F, PARVG, RNASE6, SASH3, SIGLEC9, SPI1, TREM2, TYROBP, WAS
Column: oncotarget-09-10995-s007.xlsx-SuppTable6-Supplementary_Table_6_Gene_expression_of_the_22_shared_genes_in_the_TCGA_GEM; oncotarget-09-10995-s008.xlsx-SuppTable7-Supplementary_Table_7_Gene_expression_of_the_22_shared_genes_in_the_Brain_GEM
Caption: are available for the expression of the 22 shared genes in the TCGA GEM (**Supplementary Table 6**)

Genes (1514): ABRA, ABT1, ACTL6A, ACTL6B, ACTN2, ADD1, ADNP, ADNP2, AEBP1, AEBP2, AFF1, AFF4, AGO2, AGTR2, AHCTF1, AHR, AIP, AIRE, AJUBA, AK6, ALX1, ALX3, ALX4, ANHX, ANKRD1, ANKRD30A, ANKRD42, APBB1, APBB2, APEX1, AR, ARGFX, ARHGAP35, ARHGEF2, ARID1A, ARID1B, ARID3A, ARID4A, ARID5A, ARID5B, ARL2BP, ARNT, ARNT2, ARRB1, ARX, ASCL1, ASCL2, ASH2L, ASXL1, ATF1, ATF2, ATF3, ATF4, ATF5, ATF6, ATF6B, ATF7, ATF7-NPFF, ATF7IP, ATMIN, ATN1, ATOH1, ATXN3, ATXN3L, ATXN7L3, BACH1, BACH2, BARHL1, BARHL2, BARX1, BARX2, BASP1, BATF, BATF2, BATF3, BAZ1B, BCL10, BCL11A, BCL11B, BCL2, BCL3, BCL6, BCL9L, BCOR, BEX1, BHLHE22, BHLHE40, BHLHE41, BIRC2, BLZF1, BMAL1, BMAL2, BMPR1A, BNC1, BPTF, BRCA1, BRD7, BRD8, BRDT, BRMS1, BTAF1, BTG1, BTG2, BUD31, C1D, C1QBP, CALCOCO1, CAMTA2, CAPN15, CARF, CARM1, CBFA2T2, CBFA2T3, CBFB, CBL, CBX4, CBX5, CC2D1A, CC2D1B, CCAR1, CCDC171, CCNE1, CCNT1, CD34, CD3D, CDK5RAP2, CDK7, CDK9, CDKN2A, CDX1, CDX2, CDX4, CEBPA, CEBPB, CEBPD, CEBPE, CEBPG, CENPE, CENPF, CERS2, CERS3, CERS4, CERS5, CERS6, CHCHD3, CHD4, CIITA, CIRSR, CITED1, CITED2, CITED4, CKAP4, CLOCK, CLPB, CLPX, CNBP, CNOT1, CNOT2, CNOT7, CNOT8, COMMD6, COMMD7, COPS2, COPS5, CREB1, CREB3, CREB3L1, CREB3L2, CREB3L3, CREB3L4, CREB5, CREBBP, CREBL2, CREBRF, CREBZF, CREG1, CREM, CRX, CRY1, CRY2, CRYM, CSNK2B, CSRNP1, CSRNP2, CSRNP3, CTBP1, CTBP2, CTCF, CTCFL, CTNNB1, CUL3, CUX1, CUX2, DACT2, DAXX, DBP, DBX1, DBX2, DCAF6, DCC, DCPS, DDIT3, DDX1, DDX17, DDX3X, DDX5, DDX54, DGKQ, DHX33, DHX9, DIP2A, DIP2B, DIP2C, DKK2, DLX1, DLX2, DLX3, DLX4, DLX5, DLX6, DMAP1, DMBX1, DMRT1, DMRT2, DMRT3, DMRTA1, DMRTA2, DMRTB1, DMRTC2, DMTF1, DNAJA3, DNMT1, DNMT3B, DOT1L, DPRX, DR1, DRAP1, DRG1, DRGX, DTX1, DUXA, DYRK1B, E2F1, E2F2, E2F3, E2F4, E2F5, E2F6, E2F7, E2F8, E4F1, EBF1, EBF4, ECD, ECSIT, EDF1, EGR1, EGR2, EGR3, EGR4, EHF, EID1, ELF1, ELF2, ELF3, ELF4, ELF5, ELK1, ELK3, ELK4, ELL3, EMX1, EMX2, EN1, EN2, ENO1, ENPP2, ENY2, EOMES, EP300, EPAS1, EPN1, ERBB4, ERCC1, ERCC3, ERCC4, ERF, ERG, ESR1, ESR2, ESRRA, ESRRB, ESRRG, ESX1, ETS1, ETS2, ETV1, ETV2, ETV3, ETV3L, ETV4, ETV5, ETV6, ETV7, EVX1, EVX2, EZH2, FAF1, FAM47E, FAM89B, FBXW7, FEV, FGF2, FHL2, FHL5, FIGLA, FLI1, FLNA, FOS, FOSB, FOSL1, FOSL2, FOXA1, FOXA2, FOXA3, FOXB1, FOXB2, FOXC1, FOXC2, FOXD1, FOXD2, FOXD3, FOXD4, FOXD4L1, FOXD4L3, FOXD4L5, FOXE1, FOXE3, FOXF1, FOXF2, FOXG1, FOXH1, FOXI1, FOXI2, FOXJ1, FOXJ2, FOXJ3, FOXK1, FOXK2, FOXL1, FOXL2, FOXM1, FOXN1, FOXN2, FOXN3, FOXN4, FOXO1, FOXO3, FOXO4, FOXO6, FOXP1, FOXP2, FOXP3, FOXP4, FOXQ1, FOXR1, FOXR2, FOXS1, FUBP1, GABPA, GABPB1, GABPB2, GADD45A, GAS7, GATA1, GATA2, GATA3, GATA4, GATA5, GATA6, GATAD1, GATAD2A, GATAD2B, GBX1, GBX2, GCFC2, GCM1, GFI1, GFI1B, GLI1, GLI2, GLI3, GLIS2, GLIS3, GLMP, GMEB1, GMEB2, GMNN, GNPTAB, GOLGB1, GPBP1, GPBP1L1, GPER1, GPS2, GPX3, GRHL3, GRIP1, GSC, GSC2, GSK3B, GSX1, GSX2, GTF2A1, GTF2A1L, GTF2A2, GTF2B, GTF2F1, GTF2H2, GTF2H3, GTF2H4, GTF2IRD1, HAND1, HAND2, HCFC1, HCFC2, HCLS1, HDAC1, HDAC11, HDAC2, HDAC3, HDAC4, HDAC5, HDAC7, HDAC8, HDAC9, HDGF, HDX, HELT, HELZ2, HES1, HES2, HES3, HES4, HES5, HES6, HES7, HESX1, HEY1, HEY2, HEYL, HHEX, HIC1, HIF1A, HIF1AN, HIF3A, HINFP, HIPK2, HIRA, HLA-DQB1, HLF, HLX, HMBOX1, HMG20A, HMG20B, HMGA1, HMGA2, HMGB1, HMGB2, HMX1, HMX2, HMX3, HNF1A, HNF4A, HNF4G, HNRNPAB, HNRNPK, HNRNPL, HOPX, HOXA1, HOXA10, HOXA11, HOXA13, HOXA2, HOXA3, HOXA4, HOXA5, HOXA6, HOXA7, HOXA9, HOXB1, HOXB13, HOXB2, HOXB3, HOXB4, HOXB5, HOXB6, HOXB7, HOXB8, HOXB9, HOXC10, HOXC11, HOXC12, HOXC13, HOXC4, HOXC5, HOXC6, HOXC8, HOXC9, HOXD1, HOXD10, HOXD11, HOXD12, HOXD13, HOXD3, HOXD4, HOXD8, HOXD9, HR, HSBP1, HSF1, HSF2, HSF4, HSF5, HTATIP2, HTT, HYAL1, ID1, ID3, ID4, IFI16, IFNB1, IGHMBP2, IKZF1, IKZF3, IKZF4, IL31RA, ING4, INSIG2, IRF1, IRF2, IRF3, IRF4, IRF5, IRF6, IRF7, IRF8, IRF9, IRX1, IRX2, IRX3, IRX4, IRX5, IRX6, ISL1, ISL2, ISX, JAZF1, JDP2, JMY, JUN, JUNB, JUND, JUP, KAT2A, KAT2B, KAT5, KAT6A, KAT6B, KAT7, KAT8, KCNIP3, KCTD1, KDM1A, KDM3A, KDM5A, KDM5B, KLF1, KLF10, KLF11, KLF12, KLF15, KLF16, KLF17, KLF2, KLF3, KLF4, KLF5, KLF7, KLF9, KLHL17, KMT2A, KMT2D, KMT2E, KMT5A, KRT79, L1TD1, L3MBTL1, L3MBTL2, L3MBTL4, LAMA3, LBX1, LBX2, LCOR, LDB1, LDB2, LEF1, LEUTX, LHX2, LHX3, LHX4, LHX5, LHX6, LHX8, LHX9, LIF, LIMD1, LMCD1, LMO2, LMO4, LMX1A, LMX1B, LOXL2, LPIN1, LPIN2, LPXN, LRIF1, LZTR1, LZTS1, MAD2L2, MAF, MAF1, MAFA, MAFB, MAFF, MAFG, MAFK, MAGED1, MAK, MAML1, MAML2, MAML3, MAMSTR, MAP3K10, MAPK1, MAPK10, MAPK14, MAPK8, MAPK9, MAX, MAZ, MBD1, MDFI, MDFIC, MECOM, MECP2, MED1, MED10, MED11, MED12, MED12L, MED13, MED13L, MED14, MED15, MED16, MED17, MED18, MED19, MED20, MED21, MED22, MED23, MED24, MED25, MED26, MED27, MED30, MED31, MED4, MED6, MED7, MED8, MED9, MEF2A, MEF2C, MEF2D, MEIS1, MEIS2, MEIS3, MEN1, MEOX1, MEOX2, MESP1, MESP2, MGA, MITF, MIXL1, MKX, MLLT10, MLX, MLXIPL, MMP14, MMS19, MNT, MNX1, MRTFA, MRTFB, MSC, MSL3, MSR1, MSRB2, MSX1, MSX2, MTA1, MTA2, MTA3, MTDH, MTERF2, MTERF3, MTF1, MTOR, MUC1, MXD1, MXD4, MXI1, MYB, MYBBP1A, MYBL2, MYC, MYCBP, MYCL, MYCN, MYF5, MYF6, MYH9, MYNN, MYOCD, MYOD1, MYOG, MYPOP, MYRF, MYRFL, MYSM1, MYT1, MYT1L, MZF1, NAAA, NAB1, NAB2, NACA, NACA2, NACC2, NANOG, NANOGNB, NBN, NCBP2, NCKAP1L, NCOA1, NCOA2, NCOA3, NCOA6, NCOA7, NCOR1, NCOR2, NEUROD1, NEUROD2, NEUROG1, NEUROG3, NFAT5, NFATC1, NFATC2, NFATC3, NFATC4, NFE2, NFE2L1, NFE2L2, NFE2L3, NFIA, NFIB, NFIC, NFIL3, NFIX, NFKB1, NFKB2, NFKBIA, NFKBIB, NFKBID, NFX1, NFXL1, NFYA, NFYB, NFYC, NHLH2, NIF3L1, NIPBL, NKX1-2, NKX2-1, NKX2-2, NKX2-3, NKX2-4, NKX2-5, NKX2-6, NKX2-8, NKX3-1, NKX3-2, NKX6-1, NKX6-2, NKX6-3, NLK, NLRC5, NME1, NME2, NMI, NOBOX, NOC2L, NOCT, NOTCH1, NOTO, NPAS1, NPAS2, NPAT, NPM1, NR0B1, NR0B2, NR1D1, NR1D2, NR1H2, NR1H3, NR1H4, NR1I2, NR1I3, NR2C1, NR2C2, NR2E1, NR2F1, NR2F2, NR2F6, NR3C1, NR3C2, NR4A1, NR4A2, NR4A3, NR5A1, NR5A2, NR6A1, NRG1, NRIP1, NRL, NSD1, NUDT1, NUDT15, OLIG2, OLIG3, ONECUT1, ONECUT2, ONECUT3, OTP, OTX1, OTX2, OVOL1, OVOL2, OVOL3, PA2G4, PARD6A, PARP1, PAWR, PAX2, PAX3, PAX4, PAX5, PAX6, PAX7, PAX8, PAXBP1, PBX1, PBX2, PBX3, PBX4, PBXIP1, PCBD1, PCGF6, PDCD11, PDE8A, PDE8B, PDLIM1, PDX1, PEG3, PER1, PER2, PEX14, PFDN1, PFDN5, PGBD1, PGR, PHB1, PHF1, PHF12, PHF2, PHF5A, PHOX2A, PHOX2B, PHTF1, PIAS1, PIAS2, PIAS4, PIM1, PIR, PITX1, PITX2, PITX3, PKD2, PKN1, PKNOX1, PKNOX2, PLAG1, PLAGL1, PLAGL2, PLAUR, PLRG1, PLSCR1, PMF1, PML, POU1F1, POU2AF1, POU2F1, POU2F2, POU2F3, POU3F1, POU3F2, POU3F3, POU3F4, POU4F1, POU4F2, POU4F3, POU5F1, POU5F1B, POU5F2, POU6F1, POU6F2, PPARA, PPARD, PPARG, PPARGC1A, PPARGC1B, PPID, PPP1R13L, PQBP1, PRAME, PRAMEF1, PRAMEF12, PRAMEF2, PRDM1, PRDM16, PRDM2, PRDM5, PRDM8, PRDX5, PRKCB, PRKDC, PRMT2, PROP1, PROX1, PRPF6, PRRX1, PRRX2, PSIP1, PSMA6, PSMC3, PSMC3IP, PSMC5, PSMD10, PSMD9, PTF1A, PTGER3, PTH, PTPN14, PTTG1, PURA, PURB, PUS1, RAD54L2, RAN, RARA, RARB, RARG, RAX, RAX2, RB1, RBBP5, RBBP8, RBFOX2, RBL1, RBM14, RBM14-RBM4, RBMX, RBPJ, RBPJL, RBPMS, RCAN1, RCOR1, RCOR2, REL, RELA, RELB, RERE, REST, REXO4, RFX1, RFX3, RFX5, RFX6, RFXANK, RFXAP, RHOXF1, RHOXF2, RHOXF2B, RIOX2, RIPK3, RLIM, RNF10, RNF14, RNF19A, RNF20, RNF25, RNF4, RORA, RORB, RORC, RPS3, RPTOR, RREB1, RUNX1, RUNX1T1, RUNX2, RUNX3, RXRA, RXRB, RXRG, RYBP, SAFB, SALL1, SALL2, SAP130, SAP18, SAP30, SATB1, SATB2, SCAI, SCAND1, SCAND3, SCMH1, SCML1, SCML2, SCRT2, SERTAD2, SETD3, SETD6, SF1, SFMBT1, SHOX2, SIAH2, SIM1, SIM2, SIN3A, SIN3B, SIRT1, SIRT2, SIX1, SIX2, SIX3, SIX4, SIX5, SIX6, SKI, SKIL, SKOR1, SKOR2, SLC26A3, SLC2A4RG, SLC30A9, SMAD1, SMAD2, SMAD3, SMAD4, SMAD5, SMAD6, SMAD7, SMAD9, SMARCA2, SMARCA4, SMARCB1, SMARCC1, SMARCC2, SMARCD1, SMARCD2, SMARCD3, SMARCE1, SMC1A, SMC3, SMYD1, SNAI1, SNAI2, SNAI3, SNAPC2, SNAPC4, SNAPC5, SND1, SNF8, SNW1, SOHLH1, SORBS3, SOST, SOX1, SOX10, SOX11, SOX12, SOX13, SOX15, SOX17, SOX18, SOX2, SOX21, SOX3, SOX30, SOX4, SOX5, SOX6, SOX7, SOX8, SOX9, SP1, SP100, SP140, SP3, SP4, SPDEF, SPEN, SPI1, SPIB, SPIC, SPOP, SRA1, SRCAP, SREBF1, SREBF2, SRF, SRI, SRSF2, SRY, SS18, SSX1, ST18, STAT1, STAT2, STAT3, STAT4, STAT5A, STAT5B, STAT6, STING1, STK16, STK36, STK4, STRN3, SUB1, SUFU, SUMO1, SUPT20H, SUPT3H, SUPT4H1, SUPT6H, SUPT7L, TADA1, TADA3, TAF1, TAF10, TAF11, TAF12, TAF13, TAF1B, TAF2, TAF4, TAF4B, TAF5, TAF5L, TAF6, TAF6L, TAF7, TAF9B, TAL1, TARDBP, TBL1X, TBL1XR1, TBL1Y, TBP, TBPL1, TBPL2, TBR1, TBX1, TBX10, TBX15, TBX18, TBX19, TBX2, TBX20, TBX21, TBX22, TBX3, TBX4, TBX5, TBX6, TBXT, TCEAL1, TCERG1, TCF12, TCF15, TCF19, TCF20, TCF21, TCF25, TCF3, TCF4, TCF7, TCF7L1, TCF7L2, TCFL5, TDG, TDP2, TDRD3, TEAD1, TEAD2, TEAD3, TEAD4, TEF, TFAM, TFAP2A, TFAP2B, TFAP2C, TFAP2D, TFAP2E, TFAP4, TFB2M, TFCP2, TFCP2L1, TFDP1, TFDP2, TFDP3, TFE3, TFEB, TFEC, TGFB1I1, TGIF1, TGIF2, TGIF2-RAB5IF, THG1L, THRA, THRAP3, THRB, TLE1, TLE2, TLE4, TLE5, TLX1, TLX2, TLX3, TMEM229A, TMF1, TNF, TNFRSF10A, TOB1, TOB2, TONSL, TOX2, TP53, TP53BP1, TP53BP2, TP63, TP73, TPRX1, TPT1, TRAPPC2, TRAPPC2B, TRERF1, TRIB1, TRIB2, TRIB3, TRIM11, TRIM22, TRIM24, TRIM25, TRIM28, TRIM29, TRIM32, TRIP11, TRIP13, TRIP4, TRPS1, TRRAP, TSC22D1, TSC22D2, TSC22D3, TSC22D4, TSG101, TSHZ1, TSHZ2, TSHZ3, TTLL8, TULP4, TWIST1, TWIST2, TXK, UBA2, UBE2I, UBE2L3, UBE3A, UBN1, UBP1, UBXN7, UNCX, URI1, USF1, USF2, USP14, USP16, USP21, USP22, USP7, UTF1, UXT, VAV1, VAX1, VAX2, VDR, VENTX, VGLL1, VGLL2, VHL, VSX1, VSX2, VTN, WDR77, WFS1, WNT1, WNT11, WNT3A, WNT4, WNT5A, WT1, WTIP, WWC1, WWP2, WWTR1, XBP1, XRCC5, XRCC6, YAF2, YAP1, YBX1, YBX3, YEATS4, YLPM1, YWHAB, YWHAZ, YY1, ZBTB16, ZBTB17, ZBTB18, ZBTB20, ZBTB25, ZBTB32, ZBTB35, ZBTB38, ZBTB48, ZBTB7B, ZC3H8, ZEB1, ZEB2, ZFAT, ZFHX2, ZFHX3, ZFHX4, ZFP36L1, ZFP36L2, ZFP37, ZFP42, ZFP69B, ZFP90, ZFPM1, ZFPM2, ZFX, ZGLP1, ZGPAT, ZHX1, ZHX2, ZHX3, ZIC1, ZIC2, ZIC3, ZIC5, ZIM2, ZKSCAN1, ZKSCAN2, ZKSCAN3, ZKSCAN4, ZKSCAN5, ZKSCAN7, ZKSCAN8, ZMIZ2, ZMYND8, ZNF132, ZNF133, ZNF134, ZNF135, ZNF136, ZNF138, ZNF140, ZNF148, ZNF154, ZNF155, ZNF157, ZNF165, ZNF169, ZNF174, ZNF175, ZNF18, ZNF189, ZNF19, ZNF197, ZNF202, ZNF207, ZNF213, ZNF215, ZNF217, ZNF219, ZNF232, ZNF236, ZNF24, ZNF256, ZNF263, ZNF268, ZNF274, ZNF277, ZNF281, ZNF287, ZNF292, ZNF3, ZNF335, ZNF33A, ZNF33B, ZNF35, ZNF354A, ZNF366, ZNF367, ZNF37A, ZNF394, ZNF396, ZNF397, ZNF41, ZNF438, ZNF444, ZNF445, ZNF446, ZNF449, ZNF45, ZNF483, ZNF496, ZNF500, ZNF513, ZNF518B, ZNF576, ZNF593, ZNF628, ZNF639, ZNF641, ZNF69, ZNF70, ZNF703, ZNF71, ZNF746, ZNF750, ZNF75D, ZNF770, ZNF80, ZNF81, ZNF83, ZNF85, ZNF90, ZNF91, ZNF92, ZNF93, ZNFX1, ZRANB2, ZSCAN1, ZSCAN10, ZSCAN12, ZSCAN16, ZSCAN18, ZSCAN2, ZSCAN20, ZSCAN21, ZSCAN22, ZSCAN23, ZSCAN25, ZSCAN29, ZSCAN30, ZSCAN31, ZSCAN32, ZSCAN4, ZSCAN5A, ZSCAN5B, ZSCAN5C, ZSCAN9, ZXDA, ZXDC
Column: oncotarget-09-10995-s012.xlsx-SuppTable11-Supplementary_Table_11_GeneFriends_Analysis
Caption: genes were also provided to the transcription factor function in the GeneFriends database [27] (**Supplementary Table 11**)

Genes (1525): AATF, ABRA, ABT1, ACTL6A, ACTL6B, ACTN2, ADD1, ADNP, ADNP2, AEBP1, AEBP2, AFF1, AFF4, AGO2, AGTR2, AHCTF1, AHR, AIP, AIRE, AJUBA, ALX1, ALX3, ALX4, ANHX, ANKRD1, ANKRD30A, ANKRD42, APBB1, APBB2, APEX1, AR, ARGFX, ARHGAP35, ARHGEF2, ARID1A, ARID1B, ARID3A, ARID4A, ARID5A, ARID5B, ARL2BP, ARNT, ARNT2, ARRB1, ARX, ASCL1, ASCL2, ASH2L, ASXL1, ATF1, ATF2, ATF3, ATF4, ATF5, ATF6, ATF6B, ATF7, ATF7IP, ATMIN, ATN1, ATOH1, ATXN3, ATXN3L, ATXN7L3, BACH1, BACH2, BARHL1, BARHL2, BARX1, BARX2, BASP1, BATF, BATF2, BATF3, BAZ1B, BCL10, BCL11A, BCL11B, BCL2, BCL3, BCL6, BCL9L, BCOR, BEX1, BHLHE22, BHLHE40, BHLHE41, BIRC2, BLZF1, BMAL1, BMAL2, BMPR1A, BNC1, BORCS8-MEF2B, BPTF, BRCA1, BRD7, BRD8, BRDT, BRMS1, BTAF1, BTG1, BTG2, BUD31, C1D, C1QBP, CALCOCO1, CAMTA2, CAPN15, CARF, CARM1, CBFA2T2, CBFA2T3, CBFB, CBL, CBX4, CBX5, CC2D1A, CC2D1B, CCAR1, CCDC171, CCNE1, CCNT1, CD34, CD3D, CDK5RAP2, CDK7, CDK9, CDKN2A, CDX1, CDX2, CDX4, CEBPA, CEBPB, CEBPD, CEBPE, CEBPG, CENPE, CENPF, CERS2, CERS3, CERS4, CERS5, CERS6, CHCHD3, CHD4, CIITA, CIRSR, CITED1, CITED2, CITED4, CKAP4, CLOCK, CLPB, CLPX, CNBP, CNOT1, CNOT2, CNOT7, CNOT8, COMMD6, COMMD7, COPS2, COPS5, CREB1, CREB3, CREB3L1, CREB3L2, CREB3L3, CREB3L4, CREB5, CREBBP, CREBL2, CREBRF, CREBZF, CREG1, CREM, CRX, CRY1, CRY2, CRYM, CSNK2B, CSRNP1, CSRNP2, CSRNP3, CTBP1, CTBP2, CTCF, CTCFL, CTNNB1, CUL3, CUX1, CUX2, DACH1, DACT2, DAXX, DBP, DBX1, DBX2, DCAF6, DCC, DCPS, DDIT3, DDX1, DDX17, DDX3X, DDX5, DDX54, DGKQ, DHX33, DHX9, DIP2A, DIP2B, DIP2C, DKK2, DLX1, DLX2, DLX3, DLX4, DLX5, DLX6, DMAP1, DMBX1, DMRT1, DMRT2, DMRT3, DMRTA1, DMRTA2, DMRTB1, DMRTC1, DMRTC2, DMTF1, DNAJA3, DNMT1, DNMT3B, DOT1L, DPRX, DR1, DRAP1, DRG1, DRGX, DTX1, DUXA, DYRK1B, E2F1, E2F2, E2F3, E2F4, E2F5, E2F6, E2F7, E2F8, E4F1, EBF1, EBF4, ECD, ECSIT, EDF1, EGR1, EGR2, EGR3, EGR4, EHF, EID1, ELF1, ELF2, ELF3, ELF4, ELF5, ELK1, ELK3, ELK4, ELL3, EMX1, EMX2, EN1, EN2, ENO1, ENPP2, ENY2, EOMES, EP300, EPAS1, EPN1, ERBB4, ERCC1, ERCC3, ERCC4, ERF, ERG, ESR1, ESR2, ESRRA, ESRRB, ESRRG, ESX1, ETS1, ETS2, ETV1, ETV2, ETV3, ETV3L, ETV4, ETV5, ETV6, ETV7, EVX1, EVX2, EZH2, FAF1, FAM47E, FAM89B, FBXW7, FEV, FGF2, FHL2, FHL5, FIGLA, FLI1, FLNA, FOS, FOSB, FOSL1, FOSL2, FOXA1, FOXA2, FOXA3, FOXB1, FOXB2, FOXC1, FOXC2, FOXD1, FOXD2, FOXD3, FOXD4, FOXD4L1, FOXD4L3, FOXD4L5, FOXD4L6, FOXE1, FOXE3, FOXF1, FOXF2, FOXG1, FOXH1, FOXI1, FOXI2, FOXJ1, FOXJ2, FOXJ3, FOXK1, FOXK2, FOXL1, FOXL2, FOXM1, FOXN1, FOXN2, FOXN3, FOXN4, FOXO1, FOXO3, FOXO4, FOXO6, FOXP1, FOXP2, FOXP3, FOXP4, FOXQ1, FOXR1, FOXR2, FOXS1, FUBP1, GABPA, GABPB1, GABPB2, GADD45A, GAS7, GATA1, GATA2, GATA3, GATA4, GATA5, GATA6, GATAD1, GATAD2A, GATAD2B, GBX1, GBX2, GCFC2, GCM1, GFI1, GFI1B, GLI1, GLI2, GLI3, GLIS2, GLIS3, GLMP, GMEB1, GMEB2, GMNN, GNPTAB, GOLGB1, GPBP1, GPBP1L1, GPER1, GPS2, GPX3, GRHL3, GRIP1, GSC, GSC2, GSK3B, GSX1, GSX2, GTF2A1, GTF2A1L, GTF2A2, GTF2B, GTF2F1, GTF2H2, GTF2H3, GTF2H4, GTF2I, GTF2IRD1, HAND1, HAND2, HCFC1, HCFC2, HCLS1, HDAC1, HDAC11, HDAC2, HDAC3, HDAC4, HDAC5, HDAC7, HDAC8, HDAC9, HDGF, HDX, HELT, HELZ2, HES1, HES2, HES3, HES4, HES5, HES6, HES7, HESX1, HEY1, HEY2, HEYL, HHEX, HIC1, HIF1A, HIF1AN, HIF3A, HINFP, HIPK2, HIRA, HLA-DQB1, HLF, HLX, HMBOX1, HMG20A, HMG20B, HMGA1, HMGA2, HMGB1, HMGB2, HMX1, HMX2, HMX3, HNF1A, HNF1B, HNF4A, HNF4G, HNRNPAB, HNRNPK, HNRNPL, HOMEZ, HOPX, HOXA1, HOXA10, HOXA11, HOXA13, HOXA2, HOXA3, HOXA4, HOXA5, HOXA6, HOXA7, HOXA9, HOXB1, HOXB13, HOXB2, HOXB3, HOXB4, HOXB5, HOXB6, HOXB7, HOXB8, HOXB9, HOXC10, HOXC11, HOXC12, HOXC13, HOXC4, HOXC5, HOXC6, HOXC8, HOXC9, HOXD1, HOXD10, HOXD11, HOXD12, HOXD13, HOXD3, HOXD4, HOXD8, HOXD9, HR, HSBP1, HSF1, HSF2, HSF4, HSF5, HSFX2, HTATIP2, HTT, HYAL1, ID1, ID3, ID4, IFI16, IFNB1, IGHMBP2, IKZF1, IKZF3, IKZF4, IL31RA, ING4, INSIG2, IRF1, IRF2, IRF3, IRF4, IRF5, IRF6, IRF7, IRF8, IRF9, IRX1, IRX2, IRX3, IRX4, IRX5, IRX6, ISL1, ISL2, ISX, JAZF1, JDP2, JMY, JUN, JUNB, JUND, JUP, KAT2A, KAT2B, KAT5, KAT6A, KAT6B, KAT7, KAT8, KCNIP3, KCTD1, KDM1A, KDM3A, KDM5A, KDM5B, KLF1, KLF10, KLF11, KLF12, KLF15, KLF16, KLF17, KLF2, KLF3, KLF4, KLF5, KLF7, KLF9, KLHL17, KMT2A, KMT2D, KMT2E, KMT5A, KRT79, L1TD1, L3MBTL1, L3MBTL2, L3MBTL4, LAMA3, LBX1, LBX2, LCOR, LDB1, LDB2, LEF1, LEUTX, LHX1, LHX2, LHX3, LHX4, LHX5, LHX6, LHX8, LHX9, LIF, LIMD1, LMCD1, LMO2, LMO4, LMX1A, LMX1B, LOXL2, LPIN1, LPIN2, LPXN, LRIF1, LZTR1, LZTS1, MAD2L2, MAF, MAF1, MAFA, MAFB, MAFF, MAFG, MAFK, MAGED1, MAK, MAML1, MAML2, MAML3, MAMSTR, MAP3K10, MAPK1, MAPK10, MAPK14, MAPK8, MAPK9, MAX, MAZ, MBD1, MDFI, MDFIC, MECOM, MECP2, MED1, MED10, MED11, MED12, MED12L, MED13, MED13L, MED14, MED15, MED16, MED17, MED18, MED19, MED20, MED21, MED22, MED23, MED24, MED25, MED26, MED27, MED30, MED31, MED4, MED6, MED7, MED8, MED9, MEF2A, MEF2C, MEF2D, MEIS1, MEIS2, MEIS3, MEN1, MEOX1, MEOX2, MESP1, MESP2, MGA, MITF, MIXL1, MKX, MLLT10, MLX, MLXIPL, MMP14, MMS19, MNT, MNX1, MRTFA, MRTFB, MSC, MSL3, MSR1, MSRB2, MSX1, MSX2, MTA1, MTA2, MTA3, MTDH, MTERF2, MTERF3, MTF1, MTOR, MUC1, MXD1, MXD4, MXI1, MYB, MYBBP1A, MYBL2, MYC, MYCBP, MYCL, MYCN, MYF5, MYF6, MYH9, MYNN, MYOCD, MYOD1, MYOG, MYPOP, MYRF, MYSM1, MYT1, MYT1L, MZF1, NAAA, NAB1, NAB2, NACA, NACA2, NACC2, NANOG, NANOGNB, NBN, NCBP2, NCKAP1L, NCOA1, NCOA2, NCOA3, NCOA4, NCOA6, NCOA7, NCOR1, NCOR2, NEUROD1, NEUROD2, NEUROG1, NEUROG3, NFAT5, NFATC1, NFATC2, NFATC3, NFATC4, NFE2, NFE2L1, NFE2L2, NFE2L3, NFIA, NFIB, NFIC, NFIL3, NFIX, NFKB1, NFKB2, NFKBIA, NFKBIB, NFKBID, NFX1, NFXL1, NFYA, NFYB, NFYC, NHLH2, NIF3L1, NIPBL, NKX1-2, NKX2-1, NKX2-2, NKX2-3, NKX2-4, NKX2-5, NKX2-6, NKX2-8, NKX3-1, NKX3-2, NKX6-1, NKX6-2, NKX6-3, NLK, NLRC5, NME1, NME2, NMI, NOBOX, NOC2L, NOCT, NOTCH1, NOTO, NPAS1, NPAS2, NPAT, NPM1, NR0B1, NR0B2, NR1D1, NR1D2, NR1H2, NR1H3, NR1H4, NR1I2, NR1I3, NR2C1, NR2C2, NR2E1, NR2F1, NR2F2, NR2F6, NR3C1, NR3C2, NR4A1, NR4A2, NR4A3, NR5A1, NR5A2, NR6A1, NRG1, NRIP1, NRL, NSD1, NUDT1, NUDT15, OLIG2, OLIG3, ONECUT1, ONECUT2, ONECUT3, OTP, OTX1, OTX2, OVOL1, OVOL2, OVOL3, PA2G4, PARD6A, PARP1, PAWR, PAX2, PAX3, PAX4, PAX5, PAX6, PAX7, PAX8, PAXBP1, PBX1, PBX2, PBX3, PBX4, PBXIP1, PCBD1, PCGF2, PCGF6, PDCD11, PDE8A, PDE8B, PDLIM1, PDX1, PEG3, PER1, PER2, PEX14, PFDN1, PFDN5, PGBD1, PGR, PHB1, PHF1, PHF12, PHF2, PHF5A, PHOX2A, PHOX2B, PHTF1, PIAS1, PIAS2, PIAS4, PIM1, PIR, PITX1, PITX2, PITX3, PKD2, PKN1, PKNOX1, PKNOX2, PLAG1, PLAGL1, PLAGL2, PLAUR, PLRG1, PLSCR1, PMF1, PML, POU1F1, POU2AF1, POU2F1, POU2F2, POU2F3, POU3F1, POU3F2, POU3F3, POU3F4, POU4F1, POU4F2, POU4F3, POU5F1, POU5F1B, POU5F2, POU6F1, POU6F2, PPARA, PPARD, PPARG, PPARGC1A, PPARGC1B, PPID, PPP1R13L, PQBP1, PRAME, PRAMEF1, PRAMEF11, PRAMEF12, PRAMEF2, PRDM1, PRDM16, PRDM2, PRDM5, PRDM8, PRDX5, PRKCB, PRKDC, PRMT2, PROP1, PROX1, PRPF6, PRRX1, PRRX2, PSIP1, PSMA6, PSMC3, PSMC3IP, PSMC5, PSMD10, PSMD9, PTF1A, PTGER3, PTH, PTPN14, PTTG1, PURA, PURB, PUS1, RAD54L2, RAN, RARA, RARB, RARG, RAX, RAX2, RB1, RBBP5, RBBP8, RBFOX2, RBL1, RBM14, RBM14-RBM4, RBPJ, RBPJL, RBPMS, RCAN1, RCOR1, RCOR2, REL, RELA, RELB, RERE, REST, REXO4, RFX1, RFX3, RFX5, RFX6, RFXANK, RFXAP, RHOXF1, RHOXF2, RHOXF2B, RIOX2, RIPK3, RLIM, RNF10, RNF14, RNF19A, RNF20, RNF25, RNF4, RORA, RORB, RORC, RPS3, RPTOR, RREB1, RUNX1, RUNX1T1, RUNX2, RUNX3, RXRA, RXRB, RXRG, RYBP, SAFB, SALL1, SALL2, SAP130, SAP18, SAP30, SATB1, SATB2, SCAI, SCAND1, SCAND3, SCMH1, SCML1, SCML2, SCRT1, SCRT2, SCX, SERTAD2, SETD3, SETD6, SF1, SFMBT1, SHOX2, SIAH2, SIM1, SIM2, SIN3A, SIN3B, SIRT1, SIRT2, SIX1, SIX2, SIX3, SIX4, SIX5, SIX6, SKI, SKIL, SKOR1, SKOR2, SLC26A3, SLC2A4RG, SLC30A9, SMAD1, SMAD2, SMAD3, SMAD4, SMAD5, SMAD6, SMAD7, SMAD9, SMARCA2, SMARCA4, SMARCB1, SMARCC1, SMARCC2, SMARCD1, SMARCD2, SMARCD3, SMARCE1, SMC1A, SMC3, SMYD1, SNAI1, SNAI2, SNAI3, SNAPC2, SNAPC4, SNAPC5, SND1, SNF8, SNW1, SOHLH1, SORBS3, SOST, SOX1, SOX10, SOX11, SOX12, SOX13, SOX15, SOX17, SOX18, SOX2, SOX21, SOX3, SOX30, SOX4, SOX5, SOX6, SOX7, SOX8, SOX9, SP1, SP100, SP140, SP3, SP4, SPDEF, SPEN, SPI1, SPIB, SPIC, SPOP, SRA1, SRCAP, SREBF1, SREBF2, SRF, SRI, SRSF2, SRY, SS18, SSX1, ST18, STAT1, STAT2, STAT3, STAT4, STAT5A, STAT5B, STAT6, STING1, STK16, STK36, STK4, STRN3, SUB1, SUFU, SUMO1, SUPT20H, SUPT3H, SUPT4H1, SUPT6H, SUPT7L, TADA1, TADA2A, TADA3, TAF1, TAF10, TAF11, TAF12, TAF13, TAF1B, TAF2, TAF4, TAF4B, TAF5, TAF5L, TAF6, TAF6L, TAF7, TAF9, TAF9B, TAL1, TARDBP, TBL1X, TBL1XR1, TBL1Y, TBP, TBPL1, TBPL2, TBR1, TBX1, TBX10, TBX15, TBX18, TBX19, TBX2, TBX20, TBX21, TBX22, TBX3, TBX4, TBX5, TBX6, TBXT, TCEAL1, TCERG1, TCF12, TCF15, TCF19, TCF20, TCF21, TCF25, TCF3, TCF4, TCF7, TCF7L1, TCF7L2, TCFL5, TDG, TDP2, TDRD3, TEAD1, TEAD2, TEAD3, TEAD4, TEF, TFAM, TFAP2A, TFAP2B, TFAP2C, TFAP2D, TFAP2E, TFAP4, TFB2M, TFCP2, TFCP2L1, TFDP1, TFDP2, TFDP3, TFE3, TFEB, TFEC, TGFB1I1, TGIF1, TGIF2, TGIF2-RAB5IF, THG1L, THRA, THRAP3, THRB, TLE1, TLE2, TLE4, TLE5, TLX1, TLX2, TLX3, TMEM229A, TMF1, TNF, TNFRSF10A, TOB1, TOB2, TONSL, TOX2, TP53, TP53BP1, TP53BP2, TP63, TP73, TPRX1, TPT1, TRAPPC2, TRERF1, TRIB1, TRIB2, TRIB3, TRIM11, TRIM22, TRIM24, TRIM25, TRIM28, TRIM29, TRIM32, TRIP11, TRIP13, TRIP4, TRPS1, TRRAP, TSC22D1, TSC22D2, TSC22D3, TSC22D4, TSG101, TSHZ1, TSHZ2, TSHZ3, TULP4, TWIST1, TWIST2, TXK, UBA2, UBE2I, UBE2L3, UBE3A, UBN1, UBP1, UBXN7, UNCX, URI1, USF1, USF2, USP14, USP16, USP21, USP22, USP7, UTF1, UXT, VAV1, VAX1, VAX2, VDR, VENTX, VGLL1, VGLL2, VHL, VSX1, VSX2, VTN, WDR77, WFS1, WNT1, WNT11, WNT3A, WNT4, WNT5A, WT1, WTIP, WWC1, WWP2, WWTR1, XBP1, XRCC5, XRCC6, YAF2, YAP1, YBX1, YBX3, YEATS4, YLPM1, YWHAB, YWHAZ, YY1, ZBTB16, ZBTB17, ZBTB18, ZBTB20, ZBTB25, ZBTB32, ZBTB35, ZBTB38, ZBTB48, ZBTB7B, ZC3H8, ZEB1, ZEB2, ZFAT, ZFHX2, ZFHX3, ZFHX4, ZFP36L1, ZFP36L2, ZFP37, ZFP42, ZFP69B, ZFP90, ZFPM1, ZFPM2, ZFX, ZGLP1, ZGPAT, ZHX1, ZHX2, ZHX3, ZIC1, ZIC2, ZIC3, ZIC5, ZKSCAN1, ZKSCAN2, ZKSCAN3, ZKSCAN4, ZKSCAN5, ZKSCAN7, ZKSCAN8, ZMIZ2, ZMYND8, ZNF117, ZNF132, ZNF133, ZNF134, ZNF135, ZNF136, ZNF138, ZNF140, ZNF148, ZNF154, ZNF155, ZNF157, ZNF165, ZNF169, ZNF174, ZNF175, ZNF18, ZNF189, ZNF19, ZNF197, ZNF202, ZNF207, ZNF213, ZNF215, ZNF217, ZNF219, ZNF232, ZNF236, ZNF24, ZNF256, ZNF263, ZNF268, ZNF274, ZNF277, ZNF281, ZNF287, ZNF292, ZNF3, ZNF335, ZNF33A, ZNF33B, ZNF35, ZNF354A, ZNF366, ZNF367, ZNF37A, ZNF394, ZNF396, ZNF397, ZNF41, ZNF438, ZNF444, ZNF445, ZNF446, ZNF449, ZNF45, ZNF483, ZNF488, ZNF496, ZNF500, ZNF513, ZNF518B, ZNF576, ZNF593, ZNF628, ZNF639, ZNF641, ZNF69, ZNF70, ZNF703, ZNF71, ZNF746, ZNF750, ZNF75D, ZNF770, ZNF80, ZNF81, ZNF83, ZNF85, ZNF90, ZNF91, ZNF92, ZNF93, ZNFX1, ZRANB2, ZSCAN1, ZSCAN10, ZSCAN12, ZSCAN16, ZSCAN18, ZSCAN2, ZSCAN20, ZSCAN21, ZSCAN22, ZSCAN23, ZSCAN25, ZSCAN29, ZSCAN30, ZSCAN31, ZSCAN32, ZSCAN4, ZSCAN5A, ZSCAN5B, ZSCAN9, ZXDA, ZXDC
Column: oncotarget-09-10995-s012.xlsx-SuppTable11-Unnamed_1
Caption: genes were also provided to the transcription factor function in the GeneFriends database [27] (**Supplementary Table 11**)

Genes (21): ABI3, C1QA, C1QC, C3AR1, CD300A, CD86, FCER1G, FERMT3, GPR65, ITGB2, LAPTM5, LY86, MYO1F, PARVG, RNASE6, SASH3, SIGLEC9, SPI1, TREM2, TYROBP, WAS
Column: oncotarget-09-10995.nxml--Gene_Symbol
Caption: If this 22-gene network is GBM-specific, as shown in Figures **4**  Mutation enrichment in shared genesATRXTP53CICMUC17FUBP1VPS13BMYH8KCNQ5LILRB2PTPRMPIK3R1

Genes (11): ATRX, CIC, FUBP1, KCNQ5, LILRB2, MUC17, MYH8, PIK3R1, PTPRM, TP53, VPS13B
Column: oncotarget-09-10995.nxml--Gene
Caption: If this 22-gene network is GBM-specific, as shown in Figures **4**  Mutation enrichment in shared genesATRXTP53CICMUC17FUBP1VPS13BMYH8KCNQ5LILRB2PTPRMPIK3R1

Genes (9): ITGB2, LAPTM5, LY86, MYO1F, RNASE6, SASH3, SPI1, TYROBP, WAS
Column: oncotarget-09-10995-s013.xlsx-SuppTable12-Unnamed_2
Caption: SPI1. In addition, the 22 matching genes were provided to the RegNetwork database [35] (**Supplementary Table 12**)

Paper: PMC5834250
